Gene lists read by software from the paper's tables and supplementary files (Rummagene). Names were converted to human gene symbols, whatever the organism studied; row order is not kept.

Genes (8): CCL11 CXCL8 IL18 IL2 IL5 IL6 IL7 IL9
Column: 415_2024_Article_12554.nxml-Table_2-Unnamed_0

Paper: PMC11377674
